Paper: PMC13696217
Gene lists read by software from the paper's tables and supplementary files (Rummagene). Names were converted to human gene symbols, whatever the organism studied; row order is not kept.

Column: v1.xml-Table_2-Targets
Genes (6): AKT1, BCL2, CCND1, HIF1A, IL6, STAT3
